Source: Rummagene, which extracts columns of genes from supplementary tables. Genes are given as human symbols even where the study used another organism, and not in the table's order.

Genes (9): CXCL8 IL6 IL2 CCL2 CXCL10 CCL5 IL10 CCL4 IL18
Column: ad-15-3-1255.nxml-Table_1-Maker

Paper: PMC11081169
